Source: Rummagene, which extracts columns of genes from supplementary tables. Genes are given as human symbols even where the study used another organism, and not in the table's order.

Genes (10): DRD2, PTGS2, SLC6A2, NR3C1, HTR2C, MAOA, SLC6A4, ALB, HTR2A, ADRB2
Column: IJOG-2025-7415848.nxml-Table_2-Protein

Paper: PMC12538648
